Paper: PMC4809649
Source: Rummagene, which extracts columns of genes from supplementary tables. Genes are given as human symbols even where the study used another organism, and not in the table's order.

Column: ijo-48-05-1886.nxml--Gene_symbol
Caption: ion, were increased in transcript abundance. Caspase-8 and -9 were increased in transcript abundance (**Table V**)  The gene list showing the fold-change of apoptosis-related genesTP53BCL2BAG4TNFRSF1ATNFRSF12ATNFRSF10BTNFRSF11BTNFAIP3TRAF7BAG3BNIP2DAPK3PDCD2PDCD10PDCD4NFKB2AKT2AKTIPMDM2ATMINATMRASA3RASSF5RASL12MOSPD2CHEK1PIK3C2AMAPKSP1MAPK1MAPK3MAPK9PTENBIKBCL11ABIRC2APAF1CYC1CAPN1CASP8CASP4CASP3CASP2ENDOGCASP9CASP6
Genes (45): AKT2 AKTIP APAF1 ATM ATMIN BAG3 BAG4 BCL11A BCL2 BIK BIRC2 BNIP2 CAPN1 CASP2 CASP3 CASP4 CASP6 CASP8 CASP9 CHEK1 CYC1 DAPK3 ENDOG LAMTOR3 MAPK1 MAPK3 MAPK9 MDM2 MOSPD2 NFKB2 PDCD10 PDCD2 PDCD4 PIK3C2A PTEN RASA3 RASL12 RASSF5 TNFAIP3 TNFRSF10B TNFRSF11B TNFRSF12A TNFRSF1A TP53 TRAF7
